Paper: PMC9065660
Source: Rummagene, which extracts columns of genes from supplementary tables. Genes are given as human symbols even where the study used another organism, and not in the table's order.

Column: 41598_2022_10923_MOESM1_ESM.docx-1-Table_S2_Genetic_polymorphisms_selected_in_this_study_1
Caption: according to the severity of the symptoms (for those infected) are shown in Table **S1**  Supplementary Information
Genes (19): ADIPOQ, APOB, APOE, CLOCK, CRP, ESR1, FABP2, FTO, IFI30, IL6, LEPR, LPL, MTHFR, NOS3, OLR1, PON1, PPARG, TNF, TNFRSF1A
